Paper: PMC10798722
Source: Rummagene, which extracts columns of genes from supplementary tables. Genes are given as human symbols even where the study used another organism, and not in the table's order.

Column: medi-103-e34342-s001.xlsx-Table_S1-Type; medi-103-e34342-s002.xlsx-Table_S2-Unnamed_0
Genes (8): E2F1 E2F2 E2F3 E2F4 E2F5 E2F6 E2F7 E2F8
